Paper: PMC9671706
Gene lists read by software from the paper's tables and supplementary files (Rummagene). Names were converted to human gene symbols, whatever the organism studied; row order is not kept.

Column: Table_2.xlsx-miRNA-mRNA-mRNA
Caption: Click here for additional data file
Genes (20): YBX3, CD44, EDN1, ANGPTL4, SAMHD1, DUSP6, ARHGDIB, SERPINB9, ETV1, EGR1, PLOD2, MT2A, CD93, ANXA1, ITGB8, TGFBR1, HK2, CKS2, TGFB2, GJA1

Column: Table_1.xlsx-DEmRNAs-Table_S1_Differentially_expressed_mRNAs_with_log2_fold_change_0_5_and_adjusted_P_value_0_001
Caption: of data, we drew box plots of the gene expression data after performing normalization (**Supplementary File 1**)  Click here for additional data file
Genes (149): CRH, SLPI, NAP1L5, GJB6, TMEM176B, CD44, SELL, AQP1, MT1G, IFITM3, MGST1, ITGB2, TAC1, SLC35F5, ADM, ANGPTL4, FGF2, SIRAL2, VGF, NME7, TGM2, KCTD12, CD163, PDLIM1, PRDM16, SNORC, H2BC21, RGCC, P4HA1, RELL1, PDK4, SRGN, SLC39A12, OSMR, APBB1IP, CHI3L1, TDRD9, ZFP36L1, MT2A, SLC26A2, PARM1, FPR1, C1QA, SLC14A1, MT-ND6, IFITM1, C1orf162, EMP1, PALLD, C1QB, GMPR, VSIR, RBM3, CD93, TGFBR1, EFEMP1, FCGR3B, CP, S100A12, NDUFS1, PCSK1, PAPSS2, C3, TXNIP, CD14, TM4SF1, EDN1, HLA-DRA, CHGB, KANSL1, SPATA13, H2AC6, ETV1, SLF1, SMIM43, CNN3, TRIM22, GJA1, GRAMD1C, LRP4, MTHFD2, SST, HSPB1, PECAM1, ARHGDIB, PPEF1, VSIG4, CCK, HK2, ALOX5AP, CKS2, SERPINB9, MYBPC1, GLDN, HILPDA, RFX4, DUSP6, MYL9, PER2, FCER1G, MT1H, PLSCR4, RYR3, GPR34, S100A11, DEPP1, PHLDA2, EGR1, MT1M, LAPTM5, BAG3, IRAG1, STOM, FKBP5, IFIT3, DTX3L, SLC7A2, PLOD2, PLAC8, S100A9, SERPINA3, C1QC, YBX3, SLC1A6, SAMHD1, ITGB8, S100A8, SPP1, IRF7, MT1X, CYBRD1, CEBPD, ETNPPL, HCLS1, NQO1, PLSCR1, NPTX2, PVALB, HAMP, IFITM2, GSTT1, ANXA1, TUBB6, NEUROD6, ETV5, SLCO4A1, TMBIM1, IL1R2, GMNN
